Source: Rummagene, which extracts columns of genes from supplementary tables. Genes are given as human symbols even where the study used another organism, and not in the table's order.

Genes (10): CHRAC1 ENOSF1 GTF2H3 HLA-DPB1 HTATIP2 LACTB2 NDUFB5 NPR3 PARM1 RALBP1
Column: v1.xml-Table_4-Symbol

Genes (12): APOB BEST1 DHDDS DHRS11 GLDN HLA-DPB1 LACTB MARCHF2 MIF MRPS18B TMEM258 ZNF668
Column: v1.xml-Table_5-Unnamed_9

Paper: PMC5600164
